Gene lists read by software from the paper's tables and supplementary files (Rummagene). Names were converted to human gene symbols, whatever the organism studied; row order is not kept.

Genes (7): CCL5, CCR1, CCR3, CCR5, GAPDH, IL1A, TNF
Column: v1.xml-Table_1-Target_gene

Paper: PMC8914050
